Paper: PMC11649228
Gene lists read by software from the paper's tables and supplementary files (Rummagene). Names were converted to human gene symbols, whatever the organism studied; row order is not kept.

Column: KCBT_25_2403203.nxml-Table_1-Gene
Genes (7): ALPK2 MUC16 CYP2A7 KIR2DL3 ZNF717 AHNAK2 DNAH14
